Paper: PMC5108218
Source: Rummagene, which extracts columns of genes from supplementary tables. Genes are given as human symbols even where the study used another organism, and not in the table's order.

Column: EVA-9-1271.nxml--Location
Caption: with small roots. We detected significant departures from HWE for eight microsatellite loci (Tt22, Tt2**3**)  Estimates of effective population size (N e) in eight sampling regions of American badgers. N e was estimated using two methods: Linkage disequilibrium and molecular co‐ancestry with their corresponding 95% confident intervals, which are shown in parentheses. Abbreviations as in Table 2Linkage disequilibriumTOEKABSKMBUPLPON
Genes (5): DKK1, MB, SPARC, TDO2, UPP1
